Paper: PMC13602225 (part 2 of 14)
Source: Rummagene, which extracts columns of genes from supplementary tables. Genes are given as human symbols even where the study used another organism, and not in the table's order.

Column: mmc5.xlsx-Sheet1-Table_4_MDA5627_-_24_h_control_vs_IFNα
Genes (1879): A1CF AACS AAMP ABAT ABCA3 ABCA5 ABCD3 ABHD12 ABHD16A ABL1 ACACA ACAT1 ACE ACLY ACP2 ACTB ACTG1 ACTL6B ACTR10 ACTR1B ACTR2 ACVR1C ACVR2B ADAR ADCY1 ADCY2 ADCYAP1 ADGRG1 ADGRG4 ADGRL1 ADH5 ADIPOR1 ADSL AEBP2 AGAP1 AGO1 AGO2 AGPAT1 AGPAT2 AGRN AGT AGTRAP AHCY AHCYL1 AHDC1 AHI1 AIG1 AIP AK1 AKAP11 AKR7A2 AKT1S1 AKT3 ALAD ALDH1A1 ALDH2 ALDH9A1 ALKBH5 ALS2 AMACR AMBRA1 AMPD2 ANAPC13 ANAPC15 ANAPC5 ANGEL1 ANK3 ANKFY1 ANKH ANKLE2 ANKRD10 ANKS1B ANO9 ANXA6 AP1M1 AP1S1 AP2A2 AP2M1 AP3B1 APEX1 APIP APLP1 APMAP APOL2 APOL6 APP APPL1 APPL2 APRT ARAF ARB2A AREL1 ARF5 ARFGAP1 ARFGAP2 ARFGAP3 ARFGEF2 ARFGEF3 ARGLU1 ARHGAP5 ARHGEF40 ARID4B ARL1 ARL15 ARL16 ARL3 ARL5B ARL6IP4 ARL6IP5 ARL8A ARL8B ARLN ARMC6 ARMCX1 ARMCX3 ARPC1B ARPC2 ARPC4 ARPP19 ARRB2 ARRDC1 ARRDC3 ARRDC4 ARVCF ASB1 ASCC3 ASCL1 ASIC1 ASL ASMTL ASPHD1 ASPNAT ASS1 ATAD1 ATCAY ATE1 ATG4B ATOX1 ATP1B2 ATP2B1 ATP2C1 ATP5F1A ATP5F1B ATP5F1D ATP5F1E ATP5IF1 ATP5MC2 ATP5ME ATP5MG ATP5MK ATP5PB ATP5PD ATP6AP2 ATP6V0C ATP6V0E1 ATP6V1A ATP6V1B2 ATP6V1D ATP6V1F ATP6V1H ATP9A ATRN ATRNL1 ATXN2 ATXN7L3B AURKAIP1 AZI2 AZIN1 B2M B3GAT1 B4GAT1 BAG1 BAG6 BAHD1 BAK1 BAP1 BAZ1B BAZ2A BBLN BCAM BCAS4 BCAT2 BCKDHA BCL7B BCL7C BEX1 BEX2 BICDL1 BIN1 BIRC6 BIVM BLMH BLOC1S1 BLTP2 BMF BMI1 BMPR2 BNIP3L BPNT2 BRD2 BRD3 BRD4 BRF1 BRI3 BRINP3 BRK1 BRPF3 BSCL2 BSG BST2 BTBD1 BTBD2 BTF3L4 BTG2 BTN3A2 BUD31 C12orf57 C12orf75 C19orf25 C19orf53 C1QL1 C1orf122 C1orf210 C22orf42 C2CD2L C3orf52 C5orf24 C6orf62 C6orf89 CA11 CACNA1C CACNA1D CACNA2D1 CADM1 CADPS CALB2 CALCOCO2 CALD1 CALM3 CALR CAMK2N1 CAMK2N2 CAMLG CAMSAP1 CAMTA1 CAPN1 CAPN2 CAPZA2 CARHSP1 CARS2 CASC3 CASD1 CASTOR2 CBFA2T2 CBLN1 CBX4 CBX5 CBX6 CCDC124 CCDC28B CCDC85B CCKBR CCNB1IP1 CCNC CCNG1 CCNI CCNL1 CCNY CCS CCSER2 CCT2 CCT5 CCT6A CCT8 CD164 CD24 CD276 CD47 CD59 CD63 CD68 CD74 CD81 CDC16 CDC42BPA CDC42BPB CDC42SE2 CDC50A CDC5L CDCP1 CDH1 CDK16 CDK18 CDK8 CDKN1C CDS2 CEACAM1 CEBPZ CEBPZOS CELF1 CENPB CEP63 CERK CETN2 CFAP20 CFAP36 CFDP1 CFLAR CGN CHCHD3 CHCHD5 CHD2 CHD3 CHD4 CHD7 CHGA CHID1 CHKA CHLSN CHMP1B CHMP2A CHMP2B CHMP3 CHMP4B CHMP5 CHP1 CHPF CIAO2A CIAO2B CIRBP CITED4 CKB CLCN3 CLCN4 CLCN5 CLCN7 CLINT1 CLIP3 CLIP4 CLK1 CLN3 CLN8 CLOCK CLTA CLTB CLU CMAS CMPK2 CMTM4 CMTR1 CNDP2 CNGA3 CNIH2 CNNM3 CNOT11 CNP CNPPD1 COA3 COA8 COL27A1 COL5A2 COL6A2 COMMD2 COMMD6 COPE COPG2 COPS2 COPS3 CORO7 COX10 COX14 COX16 COX17 COX6A1 COX6C COX7A2 COX7A2L COX7C COX8A COXFA4L3 CPD CPE CPEB2 CPEB4 CPNE1 CPNE3 CPQ CPSF2 CRCP CREBL2 CREBZF CRELD1 CRIP2 CRMP1 CRY2 CSDE1 CSNK2A2 CST3 CSTB CTDNEP1 CTNNA1 CTNNA2 CTNNBIP1 CTNND2 CTSA CTSB CTSL CTTNBP2NL CTXN1 CUL3 CXXC5 CXorf38 CYB5B CYB5D2 CYBC1 CYCS CYFIP1 CYP51A1 CYRIB DAB2IP DAGLA DAP3 DBN1 DBNL DCAF5 DCAF7 DCAKD DCC DCDC1 DCP1A DCTN1 DCTN3 DCTN4 DCTN6 DCX DDAH1 DDAH2 DDB1 DDIT3 DDOST DDR1 DDRGK1 DDT DDX21 DDX24 DDX46 DDX6 DDX60 DDX60L DEAF1 DENND11 DENND2A DENND6A DENR DHRS2 DHX15 DICER1 DIDO1 DIP2C DLG1 DLG4 DMAP1 DNAJA1 DNAJC3 DNAJC5 DNASE1L1 DNASE2 DNMT3A DNPEP DNPH1 DPH3 DPH5 DPP10 DPP6 DPP7 DPYSL2 DRAM2 DRAP1 DST DSTN DTD1 DTX3L DUSP1 DVL1 DYNC1H1 DYNC1I1 DYNLRB1 DZIP3 EBNA1BP2 ECE1 ECHS1 ECSIT EDEM2 EDIL3 EEF1A2 EEF1B2 EEF1G EEF2 EEIG1 EFHD2 EFR3A EI24 EID1 EIF1 EIF1B EIF2AK2 EIF3A EIF3D EIF3F EIF3H EIF3J EIF3K EIF3L EIF4A2 EIF4A3 EIF4B EIF4E EIF4E2 EIF4E3 EIF4EBP2 EIF4G2 EIF4H EIF5B ELAVL3 ELF3 ELL2 ELOVL5 ELP2 ELP5 EMC10 EMC8 EML2 ENAH ENC1 ENO1 ENOPH1 ENPP2 ENPP4 ENSA ENTPD6 EPB41L1 EPCAM EPHX1 EPHX2 EPM2AIP1 EPN1 EPS8L3 EPSTI1 ERAP1 ERBB3 ERGIC2 ERGIC3 ERO1A ERO1B ESD ESYT1 ETFB ETV6 EVA1B EVL EXOC7 EXOSC4 EXT1 EZR F10 FAAP20 FADS1 FAM174A FAM20B FAM3C FARP1 FASN FBL FBXL15 FBXO2 FBXO41 FBXO44 FBXO9 FBXW11 FBXW5 FDFT1 FEV FGD1 FGF12 FGF13 FGF14 FIBP FIS1 FKBP1B FLCN FLOT1 FLOT2 FLYWCH2 FMR1 FNBP1 FOCAD FOS FOXP1 FRA10AC1 FSTL5 FTH1 FTL FUS FXR1 FXR2 FXYD3 FYCO1 FZR1 G3BP2 G6PC3 G6PD GABARAP GABRB3 GAD2 GADD45GIP1 GALNT1 GALNT11 GALNT13 GAMT GATAD2B GATD1 GCC2 GCH1 GCHFR GCNT1 GCNT3 GDAP1 GDAP1L1 GDF11 GET1 GFPT1 GGA2 GGA3 GHITM GID8 GINM1 GLS GMDS GMFB GMPPB GNAQ GNB1 GNB2 GNG10 GNG2 GNG4 GNPAT GNS GOLGA7 GOLIM4 GOLM2 GOPC GOSR1 GOSR2 GOT2 GPAA1 GPAT4 GPBP1 GPC1 GPC6 GPI GPR107 GPR137 GPR142 GPR180 GPR37 GPRC5C GPS1 GPX3 GPX4 GRAMD1A GRHPR GRINA GRN GSDMD GSE1 GSK3A GSK3B GTF2A2 GTF2F1 GTF3C6 GTPBP1 GTPBP2 GUK1 GYG2 H1-0 H1-2 H2AJ H2BC21 H3-3A HABP4 HADH HADHA HAGH HAGHL HARS1 HBS1L HCFC1R1 HCN2 HDAC2 HDAC6 HDDC2 HDGF HDGFL3 HDLBP HECTD1 HELZ2 HEPACAM2 HERC2 HERC5 HERC6 HERPUD1 HES1 HES4 HEXA HEXB HEXD HGS HIGD2A HINT1 HINT3 HIPK1 HIPK2 HIRA HM13 HMGN3 HNRNPA0 HNRNPA3 HNRNPAB HNRNPDL HNRNPUL1 HNRNPUL2 HOOK1 HOPX HPN HRAS HSBP1 HSD17B14 HSD17B4 HSD17B8 HSDL2 HSF4 HSP90AA1 HSP90AB1 HSP90B1 HSPA5 HSPA8 HSPD1 HSPE1 HTATSF1 HTRA1 HUWE1 HYI IARS2 ID1 ID2 ID3 IDI1 IDS IER2 IFI27 IFI30 IFI35 IFI44 IFI44L IFI6 IFIH1 IFIT1 IFIT3 IFIT5 IFITM3 IFNAR1 IFT22 IFT57 IGBP1 IGF1R IGF2BP3 IGF2R IGFBP5 IGSF1 IGSF8 IL6R ILK ILRUN IMMT IMPDH2 INA INO80B INSM1 INSR INSYN1 INTS3 IP6K1 IQSEC1 IRAK1 IREB2 IRF2BPL IRF6 IRF7 IRF9 IRGQ IRX1 ISCU ISG15 ISG20 ISOC2 ISYNA1 ITGA3 ITGAV ITM2B ITM2C ITPR1 ITPRID2 IVNS1ABP IWS1 JPH3 JUN JUNB JUND KALRN KANSL1 KANSL3 KAT6A KCMF1 KCNH2 KCNJ6 KCNMA1 KCTD12 KCTD13 KDELR1 KDM1A KDM2A KDM3B KDM6A KDM6B KHSRP KIAA0513 KIF12 KIF19 KIF1A KIF2A KIF3A KIF3C KIF5B KIF5C KIFAP3 KLC1 KLC2 KLF4 KLF6 KLHDC3 KLHDC8B KLHL2 KLHL36 KMT2B KMT2D KSR1 KTN1 LAGE3 LAMP2 LAMTOR1 LAMTOR3 LAMTOR4 LAP3 LARP4B LATS1 LDOC1 LEMD2 LENG8 LEPROTL1 LETMD1 LGALS3BP LGMN LIMD1 LIN7B LIN7C LIPA LLGL2 LMBRD1 LMF2 LNPEP LNPK LONRF1 LOXL1 LRATD2 LRCH2 LRCH3 LRCH4 LRP11 LRP3 LRP5 LRPPRC LRRC41 LRRC42 LRRC4B LRSAM1 LSM4 LSM7 LSR LTA4H LY6E LYRM1 LYST LZIC M6PR MACF1 MACO1 MACROD1 MACROH2A2 MAF1 MAFB MAGED1 MAGEL2 MAGT1 MAML3 MAMLD1 MAN2A2 MAN2B1 MANF MAP1B MAP1LC3A MAP1LC3B MAP2 MAP2K2 MAP2K4 MAP2K6 MAP2K7 MAP3K15 MAP3K7 MAP3K9 MAP4 MAP6 MAPK13 MAPK3 MAPK8IP1 MAPK8IP2 MAPRE1 MARCHF4 MARCHF6 MARCKS MARCKSL1 MAST3 MAT2A MATCAP1 MAVS MAX MCFD2 MCRIP1 MDH2 MDK MEA1 MED14 MED15 MED25 MED29 MEGF8 MEIS1 MEST METAP2 METRN METTL26 METTL9 MFSD6 MGAT4A MGAT4B MGST3 MIA3 MIB1 MICAL1 MICOS10 MID1IP1 MIEN1 MIF MIMS2 MIPOL1 MLLT6 MLST8 MMGT1 MMP24OS MOB1B MOB4 MOCS2 MOGS MOV10 MPC1 MPST MPV17 MT-ATP6 MT-CO2 MT-CYB MT-ND3 MT-ND4 MT-ND5 MTA1 MTCH1 MTCH2 MTCL2 MTCL3 MTERF2 MTIF3 MTMR2 MTMR3 MTSS2 MVB12B MVD MX1 MX2 MXD4 MYD88 MYDGF MYG1 MYL6B MYO16 MYO18A MYO1D MYO5B N4BP1 NAA20 NAA38 NADK NAP1L4 NAPA NARF NARS1 NAV1 NAV3 NAXD NAXE NBEA NCALD NCBP3 NCOA6 NCS1 NCSTN NDEL1 NDST1 NDUFA11 NDUFA13 NDUFA2 NDUFA5 NDUFA9 NDUFAB1 NDUFAF3 NDUFAF8 NDUFB1 NDUFB10 NDUFB11 NDUFB2 NDUFB4 NDUFB5 NDUFB6 NDUFB7 NDUFB8 NDUFC1 NDUFC2 NDUFS7 NDUFV3 NEBL NECAB2 NECAP1 NECTIN2 NEDD8 NEFM NENF NEO1 NETO1 NEU1 NEURL1 NF1 NFASC NFATC2IP NFE2L1 NHERF1 NHP2 NHSL3 NKIRAS2 NKTR NLGN2 NLRC5 NME2 NME3 NME4 NMNAT2 NMT1 NNT NONO NOP53 NOVA2 NPDC1 NPEPPS NPLOC4 NPTX2 NR1D2 NR4A1 NR4A3 NRAS NRBP1 NRCAM NREP NRXN1 NRXN3 NSA2 NSD1 NSMCE3 NSMF NT5C3A NT5DC2 NUB1 NUDCD3 NUDT14 NUDT3 NUTF2 NYAP1 NYNRIN OARD1 OAS1 OAS3 OAZ1 OAZ2 OCLN OGFR OPA1 OPTN ORAI2 OS9 OSBP OXA1L OXCT1 P2RX4 P4HA2 PABPC4 PACS1 PAM PAM16 PAN3 PANK3 PAPSS2 PARK7 PARP10 PARP12 PARP14 PARP6 PARP9 PARVB PATL1 PBX1 PBX3 PBXIP1 PCBD1 PCBP4 PCDH10 PCGF2 PCGF5 PCMT1 PCMTD1 PCSK1 PCSK1N PCSK2 PCYT2 PDCD4 PDIA3 PDIA5 PDIA6 PDLIM4 PDXK PDXP PDZD8 PDZRN3 PEBP1 PEG10 PELI3 PEPD PERP PFDN5 PFN2 PGCKA1 PGD PGF PGLS PGPEP1 PGRMC2 PHC2 PHF1 PHF10 PHF11 PHF12 PHF3 PHKA2 PHKB PHLDB3 PHPT1 PI4KB PIK3R2 PILRB PINK1 PITPNM2 PITRM1 PJA2 PKIB PLA1A PLA2G12A PLCB4 PLEKHA1 PLEKHG3 PLIN3 PLP2 PLPP3 PLPPR2 PLPPR5 PLSCR1 PLXND1 PML PMVK PNKD PNMA1 PNPLA6 PNPLA7 PNPT1 PNRC1 POFUT1 POLR1D POLR2A POLR2B POLR2I POLR2L POM121 POMGNT1 POR PPDPF PPIB PPM1K PPP1CA PPP1R15B PPP1R1A PPP1R7 PPP1R9B PPP2R5B PPP3CA PPP3CB PPP6C PPP6R1 PPT1 PRAF2 PRCC PRDX2 PRDX3 PRDX5 PRDX6 PREPL PRKACA PRKACB PRKAR1A PRKAR2A PRKCE PRKD2 PRKDC PRMT1 PRMT6 PRNP PROC PROSER3 PROX1 PRP4K PRPF38A PRPS1 PRR12 PRR36 PRRC2C PRRG2 PRSS12 PRXL2A PSD PSD3 PSMA3 PSMB4 PSMB5 PSMB8 PSMC2 PSMC3 PSMD10 PSMD13 PSME1 PSMF1 PSPC1 PTBP3 PTEN PTGFRN PTGR3 PTK2B PTMS PTOV1 PTP4A3 PTPA PTPN23 PTPRF PTPRN PTPRN2 PTPRS PTS PTTG1IP PUM2 PYGO2 QARS1 QDPR QPCT QRICH1 QSER1 R3HDM2 RAB11FIP1 RAB11FIP4 RAB13 RAB14 RAB1B RAB25 RAB3B RAB3C RAB3D RAB4A RAB4B RAB8A RABAC1 RABGAP1 RABGAP1L RABGGTB RAC3 RACK1 RAD23A RADX RANBP3 RAP2A RASA1 RASGEF1B RASGRF1 RAVER1 RBCK1 RBFOX2 RBM10 RBM15B RBM3 RBM47 RBMX RBP1 RCAN2 RCN1 RDH11 REC8 REEP2 RELCH RELL1 RETREG1 RETREG3 REV3L REXO1 REXO2 RFK RFX3 RGL2 RGP1 RGS2 RGS4 RHBDD2 RHOA RHOC RHOD RHPN1 RIGI RIMS2 RING1 RIPK1 RMND5B RNASE4 RNASEK RNF11 RNF114 RNF130 RNF19B RNF208 RNF213 RNF25 RNF31 RNF4 RNF40 RNF43 RNF44 RNF8 RNH1 ROCK1 ROCK2 ROR1 RPP25 RSAD2 RSRP1 RTCA RTKN RTL5 RTL8B RTN2 RTN3 RTN4RL2 RTRAF RUFY3 RUNDC3A RUSC1 S100A10 S100A11 S100A6 SAFB2 SAMD5 SAMD9 SAMHD1 SAP30BP SAR1B SARAF SART1 SART3 SAT1 SAT2 SC5D SCAND1 SCAPER SCARB2 SCFD1 SCG2 SCG5 SCGN SCLT1 SCN3B SCOC SCP2 SDF4 SDK1 SDK2 SDR39U1 SEC11A SEC11C SEC14L1 SEC24C SEC24D SEC61A1 SELENOF SELENOH SELENOK SELENOW SEMA5A SEPHS2 SERBP1 SERINC3 SERPINB9 SERPINF2 SERPINI1 SERTM2 SESN2 SESN3 SESTD1 SETD5 SEZ6 SEZ6L2 SF3B3 SF3B5 SFPQ SFXN5 SGCD SGPP2 SH3BGRL SH3BGRL3 SH3GL2 SH3KBP1 SH3RF1 SH3YL1 SHFL SHISA5 SHOC2 SHROOM3 SIL1 SIN3A SIRT2 SIX2 SKI SLAIN2 SLC11A2 SLC12A7 SLC18A1 SLC25A1 SLC25A11 SLC25A14 SLC25A3 SLC25A33 SLC25A39 SLC25A46 SLC25A5 SLC25A6 SLC26A11 SLC29A4 SLC30A9 SLC35F5 SLC36A4 SLC39A6 SLC39A7 SLC41A3 SLC43A3 SLC7A1 SLC7A2 SLC7A8 SLC9A7 SLC9B2 SLC9D1 SLFN5 SLITRK1 SMAD2 SMAD3 SMAP1 SMDT1 SMG5 SMIM10L1 SMIM10L2B SMIM30 SMIM32 SMS SMTN SNAP25 SND1 SNF8 SNRNP27 SNRPB2 SNRPC SNX1 SNX12 SNX17 SNX3 SNX30 SNX6 SOD2 SOS1 SOS2 SOX5 SP100 SP110 SP3 SPAG9 SPATC1L SPATS2L SPCS1 SPECC1L SPEN SPG11 SPG21 SPHK2 SPNS1 SPPL2B SPTAN1 SPTBN1 SPTBN2 SPTBN4 SQSTM1 SRC SRCAP SREBF1 SRP68 SRP9 SRPRA SRSF3 SRSF4 SRSF5 SS18L1 SSBP3 SSR3 SST SSU72 ST6GAL1 ST6GALNAC6 STAG2 STARD10 STARD3NL STAT1 STAT2 STAT3 STAU1 STAU2 STMN1 STMN2 STMP1 STON2 STRAP STRBP STUB1 STX12 STX17 SUCO SUGP2 SULF2 SUMO3 SUPT6H SURF1 SVBP SVIP SYAP1 SYMPK SYNGAP1 SYNRG SYT13 SYT5 SYTL1 TAF10 TAF13 TAF1D TAF6 TAF9 TAGLN3 TALDO1 TAP1 TAP2 TAPBP TARBP1 TASOR TASOR2 TAX1BP3 TBC1D14 TBC1D16 TBCB TBCC TBL1XR1 TCAF1 TCEA2 TCEAL2 TCEAL4 TCEAL8 TCF25 TCN2 TCP1 TCTN1 TDRD7 TENM3 TENT5A TERF2IP TFE3 TFG TGFBR1 THOC7 TIMM10 TIMM13 TIMM17B TIMM8B TIMM9 TIMMDC1 TIMP1 TJP1 TLCD3A TLE5 TLN1 TM4SF4 TM7SF2 TM9SF1 TM9SF3 TM9SF4 TMBIM1 TMCO1 TMED1 TMED10 TMEM120A TMEM131 TMEM132A TMEM134 TMEM140 TMEM141 TMEM164 TMEM167A TMEM176A TMEM176B TMEM183A TMEM190 TMEM205 TMEM208 TMEM25 TMEM35B TMEM37 TMEM50A TMEM59 TMEM62 TMEM63C TMSB10 TMSB15B TMSB4X TNFSF10 TNKS TNPO2 TNRC6B TOMM20 TOMM22 TOMM5 TOMM7 TOR1B TP53INP1 TP53INP2 TPD52L2 TPGS1 TPM1 TRAF7 TRAFD1 TRAP1 TRAPPC4 TRAPPC5 TRAPPC6A TRAPPC9 TRIM14 TRIM21 TRIM25 TRIM26 TRIM5 TRIM56 TRIP12 TRIQK TRIR TSC22D1 TSG101 TSHZ2 TSPAN13 TSPAN33 TSPAN7 TSPYL4 TSSC4 TSTD1 TTC17 TTC3 TTC39A TTC7B TTLL5 TUBA1B TUBA4A TUBB2B TUBB4B TUBGCP2 TUBGCP6 TUFT1 TUT4 TXLNA TXNDC15 TXNDC5 TXNL1 TXNL4A UBA52 UBA7 UBC UBE2D2 UBE2D3 UBE2E3 UBE2G2 UBE2H UBE2I UBE2J2 UBE2L6 UBE2Q2 UBE2V1 UBE4B UBL3 UBL7 UBR2 UBXN1 UBXN2A UBXN6 UCK1 UCP2 UFC1 UFM1 ULK1 UNC13A UNC13B UNC50 UNC93B1 UPF1 UQCC1 UQCRB UQCRC1 UQCRFS1 URI1 USF2 USO1 USP12 USP18 USP25 USP34 USP9X UXT VAMP3 VAMP8 VAPB VARS1 VAT1 VAV2 VCPIP1 VDAC2 VEGFA VEGFB VIM VLDLR VMA12 VMA22 VMP1 VPS13A VPS25 VPS26B VPS28 VPS39 VPS54 VRK3 VSTM2A VSTM2L VTN VWA1 VWA5B2 WASF2 WASF3 WBP1 WDFY1 WDR13 WDR45B WDR74 WDR82 WDR83OS WEE1 WIPF2 WIPI1 WIPI2 WNK1 WSB1 WSB2 WWOX XAB2 XIAP XKR7 XPC XRN1 YBX1 YEATS2 YIF1A YIPF3 YIPF4 YKT6 YPEL5 YTHDF3 YWHAE YWHAZ YY1AP1 ZBED1 ZBED11 ZBTB10 ZBTB4 ZBTB46 ZC3H15 ZC3HAV1 ZCCHC2 ZCRB1 ZDHHC20 ZFAND2B ZFAND3 ZFP36L2 ZFR ZFTA ZMYM3 ZMYND11 ZNF219 ZNF264 ZNF358 ZNF410 ZNF414 ZNF428 ZNF467 ZNF608 ZNF609 ZNF626 ZNF687 ZNF703 ZNF706 ZNF821 ZNF84 ZNFX1 ZNHIT1 ZRANB2 ZSWIM8 ZZEF1

Column: mmc5.xlsx-Sheet1-Table_5_MDA5627_-_24_h_control_vs_poly_I_C
Genes (940): AAGAB ABCA5 ABCC8 ABHD16A ABHD2 ABL1 ACADVL ACAP3 ACD ACTG1 ACTN1 ACTR1A ADAR ADGRL1 ADIPOR1 AFG3L2 AGO1 AHCYL2 AHSA1 AKAP11 AKAP8 ALDOC ALG2 ALKBH7 ALYREF AMPD2 ANAPC11 ANKRD40 ANXA4 ANXA6 ANXA7 AP1G2 APH1A APMAP APOE APP ARAF AREL1 ARF6 ARFGAP1 ARHGAP35 ARHGAP5 ARHGDIA ARL6IP5 ARL8A ARLN ARMC8 ARPC1B ARPC3 ARPC5L ARPP19 ARRDC1 ARRDC3 ASAP1 ASCC3 ASCL1 ASS1 ATF7IP ATOX1 ATP11A ATP5F1A ATP5F1D ATP5F1E ATP5IF1 ATP5MC1 ATP5MC2 ATP5MC3 ATP5MG ATP6AP1 ATP6V0C ATP6V0D1 ATP6V0E1 ATP6V1B2 ATP6V1F ATP6V1G1 ATP8B1 ATRAID ATRX ATXN10 AURKAIP1 B2M B4GALT4 B4GALT5 B4GAT1 BASP1 BBLN BCAM BCKDK BET1L BEX2 BEX3 BEX4 BHLHE41 BKGD BLMH BLTP2 BNIP3L BRD1 BRD4 BRI3 BRINP3 BTBD6 BTBD7 BTG3 BUB3 BZW2 C11orf58 C11orf71 C14orf119 C19orf53 C1orf122 C21orf58 C6orf120 CADM1 CADPS CALCOCO2 CALM2 CALM3 CALR CAMK1D CAMK2N1 CANT1 CAPRIN1 CASD1 CASR CBFA2T2 CBFB CBX4 CBX5 CBX6 CC2D1B CCDC124 CCDC28B CCDC85B CCNC CCND2 CCNDBP1 CCNG2 CCNI CCNY CD151 CD164 CD24 CD276 CD59 CD74 CD81 CD82 CD99 CDC16 CDC34 CDC50B CDC5L CDCP1 CDH2 CDKN1C CENPB CFAP20 CFL1 CHCHD5 CHCHD7 CHD2 CHD4 CHGA CHGB CHKA CHM CHMP1B CHMP2A CHMP4B CIC CKB CLCN3 CLCN5 CLK1 CLPP CLPTM1 CNGA3 CNIH2 CNPPD1 CNPY2 CNPY3 COA3 COA4 COG1 COL6A2 COMMD7 COPG1 COPZ1 CORO1B COX10 COX15 COX4I1 COX5B COX6A1 COX7A2 COX8A CPEB4 CPQ CPSF2 CRYBA2 CSDE1 CSNK1D CSNK1E CTNNA1 CTNNBIP1 CTSB CTSL CTSZ CUTA CYB5R1 CYB5R3 CYCS CYP27A1 CYSTM1 DBI DCAF7 DCAKD DCTN3 DDB1 DENND1A DERL1 DFFA DGUOK DHRS7 DHRSX DHX40 DHX9 DIP2C DNAJC5 DNASE2 DPP6 DPY30 DSP DUSP1 DUSP16 DUSP3 DYNC1H1 DYNLRB1 ECE1 ECH1 ECHS1 EEF1B2 EEF1G EFR3A EGR1 EID1 EIF2B4 EIF3B EIF4EBP2 EIF4G1 EIF4G2 ELOA ELOB EMC10 EMC7 EMD ENO1 ENSA EPCAM EPM2AIP1 EPRS1 EPSTI1 ERGIC2 ERGIC3 ERO1A ERO1B ERP29 ERRFI1 ESYT1 ESYT2 ETFB ETS2 EXOC6B EZR F10 F7 FAF1 FAM114A1 FAM120AOS FAM162A FAM168A FAM174A FAM222B FAR1 FBL FBLL1 FBRS FBXO2 FH FIBP FKBP1B FKBP8 FKBP9 FLOT1 FMC1 FNBP4 FNIP2 FNTA FOXA2 FTH1 FTL FUS FXR2 G3BP2 GABARAP GADD45GIP1 GALNT16 GATA4 GATAD2B GCHFR GDF15 GDI1 GFM1 GGA2 GHITM GIPC1 GIT1 GLS GLYCTK GMDS GNA11 GNAI2 GNAZ GNB1 GNG4 GNS GOLGA2 GOLGA5 GOLM1 GOLPH3 GPC3 GPR27 GPRC5C GPRIN1 GPX3 GPX7 GRIPAP1 GRSF1 GSTP1 GTF2A2 GTPBP6 GUSB H1-0 H1-2 H2AJ H2AZ1 H3-3A HACL2 HAX1 HDAC3 HDAC5 HEPACAM2 HEXB HID1 HIGD2A HM13 HMGCR HNRNPC HNRNPDL HOPX HP1BP3 HS6ST3 HSD17B10 HSD17B12 HSP90AB1 HSPA1B HSPA5 HSPA8 HTATSF1 HUWE1 HYAL2 HYOU1 IARS2 ICA1L ICMT ID1 ID3 IDI1 IER2 IFI6 IFRD1 IFT20 IGF2BP2 IGFBP2 IGFBP5 IL6ST INTS10 IRAK1 IRF2BP2 IRF2BPL IRF3 IRF9 ISCU ITCH ITGA3 ITGAV JAK1 JAZF1 JPT2 JTB JUN JUP KANSL1 KCNC3 KCNJ6 KDM3B KIF12 KIF1A KIF3B KIFC2 KLHDC10 KLHDC3 KMT2D KRT18 KRTCAP2 KSR1 LAMP1 LAMTOR1 LAMTOR2 LAMTOR5 LATS1 LCOR LENG8 LGALS3BP LGMN LIN7B LLGL2 LRATD2 LRBA LRIG1 LRP10 LRP11 LRRC41 LSAMP LSM4 LUC7L LUC7L2 LUC7L3 LY6E M6PR MAGED1 MAGED2 MAML1 MAML3 MAN2A1 MANSC1 MAOA MAP1B MAP1LC3A MAP2K2 MAP2K3 MAP3K12 MAP3K4 MAP7 MAPK10 MAPK13 MAPK14 MAPK3 MAPK4 MARCHF6 MARCKSL1 MARK2 MBOAT7 MCF2L MCOLN3 MEX3C MFAP2 MICAL1 MIEN1 MKLN1 MLLT3 MLXIPL MMP24OS MOAP1 MOGS MOV10 MPRIP MRFAP1L1 MSANTD3 MSI2 MSL1 MSN MSTO1 MT-ATP6 MT-CO1 MT-CO2 MT-ND2 MT-ND4 MT-ND4L MTCH1 MTCH2 MTERF4 MTLN MVD MYDGF MYEF2 MYH10 MYH14 MYH9 MYO1C NAA60 NAP1L4 NARS1 NAT14 NAXD NAXE NCK2 NDFIP2 NDN NDUFA11 NDUFA13 NDUFA2 NDUFA3 NDUFA7 NDUFA8 NDUFA9 NDUFB1 NDUFB11 NDUFB4 NDUFB7 NDUFB9 NDUFC1 NDUFC2 NDUFS5 NDUFS6 NDUFV3 NECAB3 NECAP1 NECTIN2 NEU1 NEUROD1 NFAT5 NFE2L2 NICOL1 NIPSNAP1 NKIRAS2 NKX6-1 NME1 NOL4 NOMO1 NONO NPC2 NRBF2 NRIP1 NRSN2 NRXN1 NUCB1 NUS1 NUTF2 NYNRIN OAZ1 OAZ2 OCIAD2 OSBP2 OTUB1 OTUD5 P4HA2 P4HB PAFAH1B3 PAK1 PAN3 PAPOLA PARM1 PATZ1 PCBD1 PCDH1 PCDHA4 PCM1 PCYOX1 PCYT2 PDE4D PDIA6 PDLIM1 PDZD8 PEDS1 PELI2 PERP PFDN2 PFKP PFN1 PGAP6 PGCKA1 PGD PGF PGM1 PGRMC1 PGRMC2 PHF10 PHF3 PHF6 PHGDH PHLDB2 PHYH PIAS4 PIGT PIM2 PIN1 PITPNA PKDCC PKIB PKN1 PLA1A PLA2G12A PLCB4 PLCXD1 PLOD1 PLP2 PMPCB PMVK PNMA1 PNN PNRC1 POLR1D POLR2B POLR3GL POMGNT1 PPDPF PPIB PPP1CB PPP1R7 PPP4C PPP4R1 PRDX2 PRDX5 PRDX6 PRKAR1A PROSER3 PRPF38A PRPF39 PRPF8 PRPSAP2 PSAP PSMA4 PSMB2 PSMB4 PSMB5 PSMB6 PSMC4 PSMD11 PSMD13 PSMD8 PSMF1 PTBP3 PTDSS1 PTEN PTMS PTPRN PUF60 PUM1 PXDN PYGO2 QDPR QPCT QPRT QRICH1 R3HDM4 RAB11B RAB12 RAB2A RAB5B RAB5C RAB6A RAB6B RAB7A RABAC1 RABL6 RACK1 RAD23A RAD23B RAI1 RALA RANGRF RAP1GAP2 RAPGEF1 RBM15B RBM25 RBM26 RBM33 RBM39 RBM6 RBP1 RBX1 RCAN3 RDH10 REC8 REEP5 RETREG3 RGP1 RGS2 RHBDD2 RHOA RHOC RIC3 RING1 RNASE4 RNASEK RNF114 RNF128 RNF167 RNF187 RNF208 RNF44 RNF6 RNF8 RNH1 ROCK1 ROMO1 RPAIN RPP21 RPTOR RSRP1 RTN4RL2 RTRAF RUFY3 S100A11 S100A13 SART3 SCAF1 SCAMP3 SCAMP4 SCAND1 SCARB1 SCARB2 SCFD1 SCGN SCPEP1 SEC13 SEC24C SEC61A1 SEC62 SELENOF SEM1 SEPHS2 SERF2 SERINC1 SERPINF2 SERTAD2 SESTD1 SET SEZ6 SF3A2 SFPQ SGSM3 SGTA SH3BGRL3 SH3GLB2 SLBP SLC25A1 SLC25A13 SLC25A39 SLC25A5 SLC2A13 SLC35B2 SLC38A7 SLC3A2 SLC71A1 SLC75A1 SLC7A1 SMAD2 SMAD5 SMG5 SMIM20 SMIM7 SMPDL3A SNF8 SNRPN SNU13 SNX1 SNX14 SNX17 SOAT1 SOD1 SOD2 SORT1 SPCS1 SPG7 SPINT1 SPINT2 SPTBN1 SRCAP SRD5A3 SREBF1 SRP68 SRP9 SRPRA SRSF5 SS18L1 SSR4 SSRP1 ST6GAL1 STARD10 STMN1 STMN2 STMP1 STT3A STUB1 STX1A STX3 STXBP2 STXBP5 STXBP5L SUMF2 SUMO2 SUMO3 SUN2 SYMPK SYNGR2 SYT13 SYT7 TAF10 TASOR TATDN2 TAX1BP3 TBC1D16 TBL1X TCAF1 TCEAL3 TCEAL4 TCEAL8 TENT5C TIA1 TIMM17B TIMM9 TLE5 TM2D3 TM9SF3 TMED3 TMED4 TMEM106C TMEM129 TMEM14A TMEM14C TMEM160 TMEM167B TMEM176A TMEM179B TMEM181 TMEM185A TMEM219 TMEM59 TMEM59L TMF1 TMSB4X TMUB1 TMX4 TNIP1 TNRC6B TOMM34 TOMM6 TOMM7 TPM1 TPRG1L TRAK1 TRAPPC1 TRIB1 TRIOBP TRIP12 TRPT1 TSPAN1 TSPAN3 TSPYL1 TSR3 TTC5 TUBGCP2 TUFM TXNDC12 TXNL4A UBA3 UBA52 UBA6 UBE2D3 UBE2Q1 UBE2R2 UBE3A UBE4B UBTD2 UBXN4 UFC1 UFM1 UNC79 UNC80 UQCC1 USP12 USP18 USP22 USP33 USP9X UXT VAT1 VCP VDAC2 VEGFB VGF VIL1 VKORC1 VMA12 VMA21 VMP1 VPS13C VPS25 VPS26B VWA5B2 WBP1 WDFY1 WDFY3 WDR6 WDR74 WDR82 WDR83OS WEE1 WNK1 WNK2 XBP1 XRN1 YBX1 YIF1B YIPF5 YPEL3 YPEL5 YWHAG YWHAQ YWHAZ ZBTB7B ZC3H15 ZCCHC3 ZDHHC5 ZDHHC9 ZFAND1 ZFHX3 ZNF251 ZNF384 ZNF516 ZNF580 ZNF638 ZNF655 ZNF768 ZNF821 ZNF84 ZRANB2

Column: mmc5.xlsx-Sheet1-Table_6_MDA5627_-_24_h_control_vs_CVB3
Genes (871): AAK1 AAMP ABCA2 ABCA7 ABCC8 ABHD14A ABHD16A ABL1 ACAT1 ACIN1 ACP2 ACTG1 ACTR10 ACTR1A ACVR1B ADA2 ADD1 ADGRL1 ADIPOR1 AFDN AFF1 AGO1 AGO2 AGRN AHCYL1 AHSA1 AKAP9 AKR1A1 AKT2 ALDH1A1 ALKBH7 ALPK3 AMFR AMPD2 ANAPC13 ANKRD10 ANO9 ANXA5 ANXA6 ANXA7 AP1B1 AP1G2 AP1S1 AP2M1 AP2S1 AP3D1 APH1A APLP2 APOE ARF4 ARFGAP1 ARFGAP3 ARGLU1 ARHGEF10L ARID3A ARID4B ARL1 ARL6IP1 ARL6IP4 ARMCX2 ARMCX3 ARPP19 ARVCF ASCC3 ASH1L ASXL1 ATN1 ATOX1 ATP1B1 ATP5F1B ATP5F1E ATP5IF1 ATP5MC2 ATP5ME ATP5MF ATP5MG ATP6AP2 ATP6V0B ATP6V0E1 ATP6V1A ATP6V1E1 ATP6V1F ATP6V1G1 ATP6V1H ATRAID B2M BASP1 BAZ1B BAZ2B BCAP31 BCAR1 BCKDHA BCL9L BEX2 BEX3 BEX4 BICD1 BICDL1 BPTF BRD1 BRI3 BRSK2 BRWD3 BTBD2 BTG2 BTG3 BUD31 C18orf32 C19orf53 C1QL1 C2CD5 CACFD1 CACUL1 CADM1 CADPS CALB2 CALCOCO2 CALM2 CAMK2N1 CAND1 CAPNS1 CAPRIN2 CAPZA2 CBFA2T2 CBFA2T3 CCDC124 CCDC14 CCDC6 CCDC8 CCDC92 CCNL1 CCNL2 CCSER2 CD2AP CD59 CD63 CD81 CD99 CDC73 CDCP1 CDH1 CDK4 CDK5RAP3 CELF3 CEP126 CERS2 CFAP20 CHD4 CHD7 CHGB CHMP1B CHMP2B CIC CIRBP CKB CLASRP CLIP2 CLPTM1L CLSTN3 CLU CNBP CNDP2 CNNM2 CNPPD1 COA3 COL27A1 COPA COPG1 COX14 COX16 COX6A1 COX6C COX7A2 COX7A2L COX7C CPE CPEB4 CPNE3 CREBBP CREBZF CSNK1D CSNK1E CSNK2A2 CSTB CTCF CTNND1 CTSA CYB5R1 CYC1 CYSTM1 CYTH1 DBNL DCAF8 DCP1A DCX DDOST DDRGK1 DDT DDX1 DDX17 DDX27 DENND2A DIDO1 DLG4 DLG5 DMAC1 DMWD DNAJC5 DOCK6 DPP7 DSTN DUSP1 DVL1 DYNC1I2 DYNC2I1 ECHS1 EDIL3 EEF2 EHMT1 EI24 EID1 EIF3D EIF3H EIF3L EIF4A1 EIF4G1 EIF4H ELFN2 ELMO2 EMC1 EMC10 ENOPH1 ENPP2 EP300 EPHX1 EPM2AIP1 EPS8L2 EPSTI1 ERC1 ERG28 ERGIC2 ESYT1 ETFB EXOC7 FADS2 FAF1 FAM168B FAM193B FAM199X FAM222A FBRS FBRSL1 FBXL3 FBXO2 FBXO21 FBXO7 FBXW7 FGF13 FIS1 FLYWCH2 FMNL2 FNBP4 FOS FOXP1 FOXP4 FTH1 FUBP1 FUCA1 FUNDC1 FUS FXYD6 GABARAP GALNT1 GATA4 GCA GCG GCH1 GCK GET3 GFPT1 GGA2 GGNBP2 GHITM GINM1 GIPR GLB1 GLG1 GMPPB GNAI1 GNAI2 GNAO1 GNAQ GNB2 GNG10 GNL3 GNPAT GOLT1B GON4L GORASP2 GPC3 GPRASP2 GPRC5C GPS1 GPX4 GRIA3 GRIPAP1 GSE1 GSS GSTA4 GSTM3 GTF2F1 GTPBP6 H1-0 H2AJ H2BC21 HACD3 HARS1 HBS1L HDAC6 HDGF HDGFL2 HECTD4 HINT1 HINT2 HIPK2 HM13 HMGCL HMGXB4 HNRNPA2B1 HNRNPD HOOK2 HOOK3 HSBP1 HSD17B4 HSD17B8 HSF1 HSP90AA1 HSP90AB1 HSP90B1 HSPA5 HSPA8 HSPE1 ID1 IDH1 IDI1 IDS IER2 IFI27L2 IFT22 IGBP1 IGF2BP2 IL13RA1 INPPL1 INSM1 INTS1 IRF6 IRF9 ISCU ITGA3 ITGAV ITM2B ITPR3 JAZF1 JMJD1C JUN JUND KANSL1 KCNJ6 KDELR1 KHDRBS1 KHDRBS2 KIAA1671 KIDINS220 KIF12 KIF1A KIF21A KIFC3 KLC2 KLHDC8B KMT2C KMT2D KSR1 L1CAM LAMA5 LAMP2 LAMTOR1 LAMTOR2 LAPTM4B LATS1 LDHB LENG8 LGALS3BP LINGO1 LIPA LLGL2 LMAN1 LMNB2 LONP1 LRBA LRP5 LRPAP1 LRRC4B LSM7 LUC7L LUC7L2 LUC7L3 M6PR MAB21L4 MAD2L2 MAGED1 MAGED2 MAGEF1 MAGT1 MAN2A1 MAN2A2 MAP7D1 MARCHF6 MARCHF9 MARCKS MAST3 MAT2A MDH2 MDM4 MED25 MEIS1 MEX3D MFAP4 MGST3 MIDN MIF MINK1 MKLN1 MLLT6 MLXIPL MORF4L2 MPC1 MPV17 MSL1 MT-ATP6 MT-CO1 MT-CO2 MT-CO3 MT-CYB MT-ND1 MT-ND2 MT-ND3 MT-ND4 MT-ND4L MT-ND5 MT-ND6 MTCH1 MTCH2 MTCL3 MUS81 MVB12B MYG1 MYH14 MYO18A MYO1C NAA20 NCOA4 NCOR1 NCOR2 NCSTN NDFIP1 NDRG3 NDUFA1 NDUFA2 NDUFB11 NDUFB2 NDUFB7 NDUFB9 NDUFC1 NDUFC2 NDUFS7 NECAB3 NECAP1 NECTIN1 NEDD8 NENF NEU1 NEURL4 NF1 NHSL3 NIPBL NIPSNAP3A NKX2-2 NONO NOP10 NOP53 NPC2 NRCAM NREP NRG1 NSD1 NUDC OARD1 ONECUT2 ORMDL3 P2RX4 P4HA2 PABPC1L PAFAH1B3 PAPOLA PARD3B PARM1 PATJ PATZ1 PAXBP1 PCBD1 PCDH1 PCED1A PCGF3 PCLO PCNT PCSK1 PCYT2 PDXK PEF1 PELI3 PFDN5 PFN2 PGAP4 PGCKA1 PGLS PGRMC2 PHC2 PHF2 PHF3 PI4KA PIK3C2A PILRB PIP4P1 PJA2 PKD1 PKD2 PKIB PKN1 PLCB4 PLCXD1 PLEC PLEKHA6 PLEKHG3 PLEKHH1 PLXNB2 PMAIP1 PMPCB PNISR PNPLA2 PNPLA7 PODXL2 POLR2G POLR2L POM121 PPL PPP1R10 PPP1R1A PPP1R37 PPP4R2 PPT1 PRAF2 PRCC PRDX2 PRDX4 PRDX5 PRKAR1A PRKAR2A PRMT1 PRNP PROC PROSER3 PROX1 PRP4K PRPF38A PRPS1 PRR12 PRRC2A PRXL2A PSAP PSENEN PSMB1 PSMB2 PSMB4 PSMB6 PSMD11 PSMD2 PSMD3 PSME1 PSMF1 PSPC1 PTBP3 PTMS PTPN1 PTPRN2 PTTG1IP QDPR QPCT QPRT QRICH1 RAB11A RAB18 RAB1A RAB1B RAB25 RAB2A RABAC1 RABEP1 RABGAP1L RABGGTB RABL6 RACK1 RAD23A RALGPS1 RANBP3 RAP1GAP2 RASGEF1B RBM10 RBM15B RBM28 RBM33 RBM39 RBM47 RBM6 RDH10 RDH11 RERE RGL2 RGL3 RGS2 RHPN1 RIMBP2 RNASE4 RNASEK RNF208 RNF40 RNF7 RNF8 RNH1 RRAGA RRBP1 RSRP1 RTCA RTN3 RTRAF S100A10 SAFB SAFB2 SAP18 SBNO2 SCAF1 SCAMP2 SCARB2 SCG5 SCGN SCP2 SCRIB SDCCAG8 SEC13 SEC23B SEC62 SELENOH SELENOS SELENOW SEPHS2 SERINC1 SETD5 SF3B5 SGPP2 SH3BGRL SH3KBP1 SH3PXD2A SIPA1L3 SKI SLC25A1 SLC25A13 SLC25A3 SLC25A5 SLC29A1 SLC35B1 SLC37A4 SLC4A2 SLC4A8 SLC75A1 SLC9B2 SLC9D1 SMAD2 SMAP1 SMARCA4 SMC5 SMDT1 SMG5 SMIM26 SMPD1 SNF8 SNRPB SNRPN SNU13 SOX4 SOX5 SPAG9 SPCS1 SPECC1L SPG7 SPIN1 SPINDOC SPOPL SPPL2B SRC SREBF2 SRF SRI SRM SRP9 SRPRA SRSF4 SRSF5 SRSF8 SSBP4 SSR4 SSTR1 STAT6 STK25 STMN1 STOML2 STX16 STX1A STX2 STXBP1 STXBP2 STXBP4 SUGP2 SUN2 SUPT16H SUPT5H SURF4 SVIP SYAP1 SYMPK SYNGAP1 SYNRG SYT13 SYT7 TAPBP TAX1BP3 TBC1D9B TBCB TBL1X TCAF1 TCEAL3 TCF25 TCP1 TEAD1 TERF2IP TIA1 TIMP1 TLE1 TM9SF2 TM9SF3 TMCO1 TMEM106B TMEM132A TMEM14A TMEM175 TMEM176A TMEM181 TMEM205 TMEM208 TMEM37 TMEM41B TMEM9 TMSB4X TMUB1 TNK2 TNPO2 TNRC6A TNS3 TOMM7 TPGS1 TPM1 TRAK1 TRAP1 TRAPPC4 TRAPPC5 TRIM46 TRIOBP TRIP12 TRIR TRO TRPM7 TRPT1 TSPAN13 TSPAN3 TSPAN7 TSPYL1 TSR3 TTC14 TTC17 TTC3 TTC7B TTLL3 TTLL5 TTR TUBA1B TUBA4A TUBGCP2 TUBGCP6 TUSC3 TUT4 TXLNA TXNIP UBB UBE2H UBE2J2 UBE2Z UBR4 UBXN1 UBXN6 UFC1 UFM1 UNC13A UNC80 UQCC2 UQCRC1 UQCRFS1 USF2 USP11 USP3 USP34 VASP VBP1 VIL1 VMP1 VPS13A VPS13B VPS13C VPS35 VPS41 VPS52 VSTM2A VTA1 WBP2 WDR74 WDR83OS WFDC2 WIZ WNK1 WNT4 WSB1 XBP1 XKR7 XRN1 YIF1A YIPF6 YTHDC1 ZC3H15 ZC3H7B ZER1 ZFAND2B ZFC3H1 ZFP36L2 ZMYND8 ZNF251 ZNF292 ZNF414 ZNF516 ZNF609 ZNF638 ZNF664 ZNF821 ZNF84 ZRANB2
